Source: Rummagene, which extracts columns of genes from supplementary tables. Genes are given as human symbols even where the study used another organism, and not in the table's order.

Genes (1059): AASS, ABCC3, ABCF1, ABHD10, ABHD3, ABHD4, ABL2, ABLIM1, ACAD10, ACADM, ACCS, ACOT8, ACOX3, ACSL4, ACTC1, ACTG1, ACTMAP, ACTN4, ACTR8, ACVR1B, ADAM12, ADAMTS13, ADAMTS6, ADAMTSL3, ADCY4, ADGRB2, ADGRE2, ADI1, ADO, AFF3, AFG2B, AGA, AGAP1, AGAP3, AGAP9, AGO4, AHI1, AHNAK2, AHR, AIDA, AIG1, AIP, AK9, AKAP1, ALAD, ALDH18A1, ALG3, ALG6, ALKBH7, AMDHD1, AMIGO1, ANAPC16, ANKRD13A, ANKRD27, ANKRD28, ANKRD37, ANXA2, ANXA8, AP3M1, AP5B1, APEH, APOL2, AQP3, AR, ARB2A, AREG, ARG2, ARHGAP12, ARHGAP27, ARHGAP39, ARID5A, ARID5B, ARIH2, ARMC6, ASPH, ASPM, ASPNAT, ASS1, ATAD3A, ATF7IP2, ATG101, ATG4D, ATOSA, ATP10A, ATP11C, ATP1B2, ATP1B3, ATP2A3, ATP6V0A1, ATP6V1B2, ATP9A, B3GALNT1, B3GALNT2, B4GALNT3, B4GALT6, BACH2, BAG1, BAIAP3, BARX1, BAZ1A, BAZ1B, BBS4, BBS9, BCAN, BCAS3, BCAT2, BCKDHB, BCL3, BCL9, BCO2, BEND3, BKGD, BLMH, BMAL1, BMP4, BMPR1B, BNIP3, BOD1, BPNT1, BRD4, BRIX1, BRWD1, BTF3, BTN2A2, BZW2, C17orf113, C1orf198, C1orf216, C1orf53, C20orf96, C4orf46, C5, C6orf141, C7orf57, CACNG4, CACNG6, CAMK1G, CAMK2G, CAMK2N1, CAMKK1, CAP1, CAPN1, CAPN15, CAPN5, CARF, CASP7, CASP9, CAVIN1, CBX8, CCDC137, CCDC80, CCDC85B, CCDC88B, CCDC9, CCDC9B, CCNE1, CD151, CD274, CD44, CD55, CD70, CD72, CDC42BPA, CDH18, CDK15, CDK5RAP2, CDKN1B, CDKN3, CDV3, CEBPZ, CENPB, CENPE, CENPV, CEP126, CEP20, CEP295, CEP89, CERS1, CERS2, CHD3, CHD5, CHMP2B, CHMP4B, CHRD, CHST3, CHSY1, CIAO2B, CILK1, CLCF1, CLIP2, CLK1, CLSPN, CLTCL1, CLUH, CMBL, CNBP, CNN3, CNNM4, CNOT12, COA7, COL25A1, COL2A1, COL4A4, COMP, COPS7A, CPM, CREB3L1, CREB3L4, CRELD1, CRHBP, CRTC3, CRY1, CRYZ, CSK, CSNK1G2, CSNK2A2, CSPG4, CTBP2, CTDP1, CTNND1, CTSL, CXCL12, CXXC5, CYCS, CYFIP2, CYP2S1, DACT3, DAPK3, DAZAP1, DCAF4, DCBLD2, DCTPP1, DDB2, DDR1, DDX39A, DDX54, DDX56, DDX6, DEGS1, DEGS2, DEPDC1B, DESI1, DFFA, DGKA, DGKH, DHX58, DIPK1A, DIS3L2, DLX4, DMTN, DMXL1, DNAJB4, DNAJC1, DNASE1L1, DNHD1, DNM1L, DNMT3A, DOT1L, DPYSL2, DSC3, DTNB, DTWD2, DUSP3, DUSP7, DYNLT4, DZIP1, EBF4, ECHDC2, ECPAS, EEF1D, EFCAB12, EFNA1, EHHADH, EID3, EIF2AK2, EIF2AK4, EIF3A, EIF3B, EIF3CL, EIF3M, EIF4A3, EIF4H, EIF5A, ELAC2, ELF4, ELP2, EMC8, EME1, EMG1, ENC1, ENGASE, ENO1, ENO2, EPAS1, EPB41L1, EPG5, EPHA4, EPHB3, EPHX1, EPS8, ERCC6, ERF, ERLIN2, ERMARD, ETFDH, ETS1, ETV1, EVA1A, EVI2A, EVL, EVX1, EXOC3, EXOC4, EXOC6B, EXTL2, FAAP100, FADS3, FAHD2A, FAM110C, FAM171A1, FAM184B, FAM216A, FAM227B, FAM234A, FAM241A, FAM50A, FAM76B, FAM86B2, FANCC, FBL, FBXL22, FBXO17, FBXO3, FCGBP, FDXR, FECH, FGF12, FIBCD1, FIBP, FILIP1L, FITM2, FLNC, FLOT1, FMN1, FMNL1, FMNL2, FMO5, FNDC4, FNTA, FOSL2, FOXA1, FOXF2, FOXP4, FRAT2, FRS3, FSCN1, FST, FUT1, FZD4, G3BP1, GABARAPL1, GABPB1, GABRD, GADD45A, GADD45GIP1, GALNT16, GALNT6, GALT, GANC, GAS2L3, GATA5, GATAD2B, GATD1, GBF1, GBP3, GCA, GCAT, GDF10, GFI1, GHDC, GIPR, GJA1, GLCE, GLI3, GLIS2, GLMP, GLRX3, GLS, GLUL, GM2A, GNAL, GNG7, GNL3L, GOLGA1, GOLGA8A, GOSR2, GPAT4, GPATCH4, GPHN, GPR137B, GPR153, GPR156, GPR39, GPR45, GPRASP2, GPT2, GRAMD1C, GRHPR, GRK6, GRPEL1, GRSF1, GSN, GSTA4, GSTK1, GTF2F1, HADH, HDAC4, HDAC6, HECA, HEMK1, HERC6, HEXA, HFE, HIPK2, HIPK3, HIVEP3, HLTF, HMCES, HMGCL, HNRNPA0, HNRNPA2B1, HNRNPA3, HNRNPD, HNRNPH1, HNRNPH3, HNRNPL, HNRNPR, HNRNPU, HOGA1, HOXB3, HPS5, HSDL2, HSP90AA1, HSPA12A, HSPA1B, HTR6, ICE1, IFFO1, IFI16, IFI27L1, IFIH1, IFT57, IFT80, IGSF10, IGSF8, IKBKE, IL17C, IL17RC, IL32, IMP4, IMPDH1, INHBE, INPP5F, INPP5J, INSIG1, INSIG2, INTS10, IQCE, IQCJ-SCHIP1, IRS1, ISG20L2, ITGA2B, ITGB2, ITGB3, ITIH5, JDP2, JPH2, KCMF1, KCNAB2, KCNJ11, KCNK3, KCNMA1, KCNQ5, KDM4C, KIAA0232, KIAA0319L, KIAA0930, KIAA1586, KIF14, KIF15, KIF4A, KIFC3, KLF11, KLF13, KLHDC10, KMT5B, KNDC1, KNL1, KPNA1, KRCC1, KRI1, KRT18, KRT8, KRT86, KYAT1, LAD1, LANCL1, LARP1, LARP6, LCE1C, LGALS8, LGALS9, LGR6, LHX4, LIMD2, LMBRD1, LMBRD2, LMNB2, LMO4, LMTK2, LOXL4, LRATD2, LRFN4, LRRC32, LRRC45, LRRC47, LRRC8C, LRRK1, LTBP1, LTO1, LYPLAL1, LYRM7, MAF1, MAMDC4, MAN1B1, MAP2K6, MAP3K1, MAP3K7CL, MAP4, MAPKAPK2, MAPRE2, MARK4, MATCAP1, MBD2, MC5R, MCM7, MCTP2, MED22, MED30, MEGF10, MFAP3L, MGAT1, MICALL1, MLH1, MMUT, MOK, MORN1, MPP3, MPV17L2, MPZL1, MPZL2, MRM1, MRPS14, MSANTD3, MSI2, MTSS1, MTUS1, MX1, MYCBPAP, MYH9, MYL12A, MYO18A, MYO19, MYO1E, MYRF, NAA50, NAGA, NAGLU, NALF1, NAPA, NAT10, NAV2, NBPF11, NBPF3, NBR1, NCAPD2, NCKAP1, NCSTN, NDFIP2, NDUFA8, NDUFB5, NEK7, NEMP2, NETO1, NEU1, NFAT5, NFATC1, NHERF2, NHLRC1, NIFK, NIPSNAP1, NISCH, NIT1, NMB, NMNAT2, NNMT, NOCT, NOL6, NOL8, NOP14, NR2C2, NR4A2, NRG1, NSMF, NTSR1, NUCKS1, NUDT17, NUDT7, NUMBL, NXPH4, OLFML2B, OPRL1, OR2I1, ORMDL3, OSBP2, OSBPL9, OTUD7B, P2RX4, P3H2, PABIR2, PABPC4, PACSIN3, PAG1, PAICS, PALM, PAPLN, PAPPA, PAQR6, PCDH17, PCDHAC2, PCED1B, PCLO, PCOLCE2, PCSK6, PDAP1, PDCD5, PDE4D, PDLIM3, PDS5A, PER1, PEX5, PGS1, PHLDA1, PHLDA3, PIEZO1, PIGB, PIGK, PIGS, PIK3IP1, PIM1, PIN1, PITPNC1, PITPNM2, PITRM1, PKD1L2, PKIG, PLAAT3, PLCB3, PLEC, PLEKHA4, PLEKHF2, PLEKHG4B, PLEKHM1, PLEKHN1, PLP2, PLPPR3, PLS1, PLVAP, PLXNA1, PNMA6A, PNP, PNRC1, POLD4, POLE3, POLG, POLR1A, POLR3GL, POLRMT, PPA1, PPM1D, PPM1G, PPM1H, PPME1, PPP1R15A, PPP1R15B, PPP1R16B, PPP3CA, PRIMPOL, PRKAR1A, PRKAR2A, PRKAR2B, PRKCD, PRKCQ, PRLR, PRPF19, PRPS2, PRPSAP2, PRRT4, PTDSS1, PTER, PTMA, PTPN1, PTPN21, PTPRA, PTPRJ, PTPRS, PURB, PUS1, PWP1, PYCR3, PYGO1, PYROXD2, R3HDM4, RAB22A, RAB33A, RAB7A, RABGAP1L, RABGGTB, RAD51B, RAP1GAP, RAPGEF5, RARB, RASGRF2, RBMS2, RBP2, RCAN1, RCC1, RCN1, REEP2, REEP6, RELB, REPS2, RFFL, RFX3, RGL3, RGS19, RGS2, RGS3, RHBDF2, RHOQ, RHOT1, RILP, RIMOC1, RIOX2, RIPK2, RMDN1, RMI2, RNASEH2B, RND2, RNF152, RNF19B, RNF213, RNF217, RNMT, RNPEPL1, RNPS1, RPL22L1, RPS13, RPS6, RPS6KB1, RRBP1, RRM2B, RRP1, RRP9, RRS1, RSL1D1, RTN3, RTN4, RUSC2, RYBP, S100A2, SACK1H, SAFB, SALL4, SAMD1, SAP30BP, SAT1, SAXO5, SBF2, SBK3, SCAMP1, SCAMP5, SCAPER, SCO1, SCRIB, SDC2, SDCBP, SEMA4D, SEMA4G, SERF1A, SERPINB1, SERPINB3, SERPINB4, SERPINB8, SERTAD3, SERTAD4, SET, SFPQ, SH3GL1, SH3GL3, SH3RF3, SHC3, SHROOM3, SIGMAR1, SIN3A, SIRPB1, SIRT1, SIRT2, SLC10A3, SLC10A7, SLC12A6, SLC12A7, SLC16A10, SLC19A1, SLC23A2, SLC25A27, SLC25A39, SLC25A4, SLC27A4, SLC29A3, SLC2A11, SLC35A5, SLC38A12, SLC38A2, SLC38A4, SLC39A13, SLC44A1, SLC45A1, SLC52A2, SLC67A1, SLC6A15, SLC71A2, SLC9B2, SLCO2A1, SLF1, SLF2, SLX4, SLX4IP, SMAP2, SMC5, SMG1, SMG9, SMIM10L2B, SMIM29, SMPD1, SNAPC1, SNORC, SNPH, SNX12, SNX13, SNX27, SNX29, SNX30, SNX5, SOCS5, SOD2, SOX8, SP140L, SPACA6, SPC25, SPDYE3, SPP1, SPTAN1, SRBD1, SRI, SRSF2, SRSF6, SRSF7, SSBP2, SSPN, SSTR2, ST3GAL1, ST3GAL5, STAG1, STAMBP, STARD7, STARD9, STAT3, STAU2, STK35, STK4, STOM, STRIP1, STRN, SUMF1, SUN1, SUOX, SVIP, SYNJ1, SYNJ2, SYTL3, TAF4B, TBC1D22A, TBC1D5, TCEAL1, TCERG1, TCF12, TCF20, TCF25, TEAD3, TEAD4, TEKTIP1, TENT5B, TERF2IP, TESMIN, TEX2, TEX29, TEX9, TFPI, TGFB2, TGFB3, THAP8, THNSL1, TIMM13, TKT, TLCD3A, TM2D2, TM4SF1, TMA16, TMC3, TMC7, TMED4, TMEM144, TMEM14A, TMEM14B, TMEM150C, TMEM165, TMEM178A, TMEM178B, TMEM184A, TMEM218, TMEM219, TMEM232, TMEM245, TMEM50A, TMEM51, TNFSF18, TNPO2, TOMM20, TOP2A, TOR3A, TOX2, TP53I11, TPPP, TRABD, TRIM65, TRIM69, TRIML2, TRMT1, TRMT2B, TRNT1, TRPV4, TSC2, TSKU, TSPAN10, TSR1, TST, TSTD2, TTC14, TTC8, TTLL1, TTLL3, TTLL7, TTN, TUBB3, TUBB4A, TUBGCP6, TYK2, TYRO3, U2AF2, UBALD1, UBE2D2, UBE2Z, UBE3B, UBP1, UBR3, UBTF, UHRF1, UNC5A, UNC93B1, UNG, UPF1, URB1, URI1, USH1G, USP30, USP33, USP34, USP48, UTP18, UTP4, VAMP2, VASH1, VDAC2, VLDLR, VMA22, VPS41, VPS52, VTI1B, VWA8, WAC, WDHD1, WDR17, WDR54, WDR7, WDR77, WDR81, WDR82, WNT10B, WNT3A, WNT5A, WNT7B, WNT9A, WRAP73, WSCD1, WWC1, WWP2, XKR5, XTBD1, YES1, YIF1B, YPEL1, YPEL4, YPEL5, YWHAZ, YY1, ZBTB47, ZBTB7A, ZC3H15, ZDHHC11B, ZDHHC5, ZDHHC8, ZFX, ZMYM3, ZNF202, ZNF263, ZNF267, ZNF354A, ZNF408, ZNF473, ZNF598, ZNF655, ZNF697, ZNF71, ZNF787, ZNF8, ZNFX1, ZSCAN29, ZSWIM3
Column: 12964_2023_1463_MOESM2_ESM.xlsx-Activin_A_6h_24h_Venn_digram-Activin_A_6h_DESeq

Genes (1785): ABCA3, ABCB10, ABCB8, ABCF2, ABHD11, ABHD12, ABI3BP, ABR, ABTB1, ABTB3, ACACA, ACADS, ACAT2, ACBD3, ACLY, ACOX2, ACP2, ACP7, ACSF2, ACTB, ACTR1A, ACVR1, ACYP1, ADAM15, ADAMTS12, ADAMTS16, ADAP1, ADCY5, ADCY9, ADGRF5, ADH5, ADHFE1, ADK, ADM2, ADORA1, ADRA2B, ADRB2, ADTRP, AFF4, AHCTF1, AHCY, AHDC1, AHRR, AHSA1, AIF1L, AJAP1, AJM1, AK2, AK4, AKAP12, AKIRIN2, AKR7A2, AKT2, ALDOC, ALG1, ALKBH8, ALPG, AMMECR1, AMOTL1, AMPD2, ANKH, ANKIB1, ANKLE1, ANKRD11, ANKRD26, ANKRD29, ANKRD36, ANKRD36B, ANKRD40, ANKRD42, ANO1, ANP32A, ANXA6, AP1S2, AP1S3, AP2M1, AP3B2, APBB1, APH1B, APIP, APLP1, APLP2, APOBEC3B, APOBEC3F, APOD, APOL3, APOOL, APP, ARAP1, ARCN1, ARFRP1, ARHGAP1, ARHGAP10, ARHGAP20, ARHGAP21, ARHGAP24, ARHGEF12, ARL1, ARL4A, ARL5A, ARL6IP1, ARMCX1, ARPP19, ARRB1, ARRDC4, ARSK, ASAP2, ASB1, ASB9, ASF1A, ASIP, ASPHD2, ATAD1, ATAD2, ATF4, ATG13, ATG9A, ATL3, ATMIN, ATOH8, ATOSB, ATP1A1, ATP2A2, ATP2B4, ATP5F1B, ATP5IF1, ATP6V0A2, ATP7A, ATP8B3, ATPAF1, ATPAF2, ATXN10, ATXN1L, ATXN7L3B, AXL, AZIN1, B2M, B3GNT5, B4GALT3, B4GALT5, BACE2, BACH1, BAD, BAHCC1, BAIAP2, BAIAP2L1, BARD1, BAZ2B, BCAP31, BCL2L11, BDH1, BECN1, BET1L, BFSP1, BGN, BLCAP, BLTP3A, BMERB1, BMF, BNIP3L, BORCS7, BPGM, BRCA1, BROX, BSG, BSN, BST2, BTF3L4, BUD23, BUD31, BZW1, C11orf24, C19orf81, C1QBP, C1QL4, C21orf58, C2CD2, C2orf68, C2orf78, C2orf92, C3, C3orf80, C5orf22, C8G, C9orf40, CA8, CABLES1, CABLES2, CACFD1, CACNA2D2, CACNG7, CALCOCO2, CALHM5, CALR, CALU, CAMK2A, CAMK4, CAMTA2, CANT1, CAPN2, CARD10, CARHSP1, CARM1, CASKIN1, CASP1, CAST, CATSPER1, CAVIN3, CBFB, CBL, CBX1, CBX7, CC2D1A, CCBE1, CCDC102B, CCDC120, CCDC18, CCDC24, CCDC47, CCDC50, CCDC51, CCDC74A, CCDC93, CCL2, CCL7, CCN2, CCNB1, CCNJL, CCNL1, CCR10, CCT4, CCT7, CCT8, CD248, CD40, CD47, CD9, CDAN1, CDC25B, CDC42BPG, CDC42EP3, CDCA7, CDH4, CDK2AP2, CDK5, CDK6, CDKL2, CDKN2A, CDKN2AIP, CDR2, CDT1, CDYL2, CEACAM19, CELF2, CELSR3, CENPF, CENPI, CENPM, CENPQ, CENPU, CEP120, CEP162, CEP250, CEP41, CEP43, CEP57, CEP85L, CERT1, CES2, CES3, CFH, CFL1, CGN, CHAMP1, CHD6, CHDH, CHEK1, CHEK2, CHI3L1, CHIC2, CHML, CHMP1B, CHORDC1, CHRM3, CHRNA4, CHRNB1, CHST2, CHUK, CIAPIN1, CIB1, CIMAP1B, CISD2, CLCN3, CLCN7, CLCNKA, CLDN1, CLDN12, CLDND1, CLEC18B, CLGN, CLMN, CLP1, CLSTN2, CLTC, CLU, CMPK1, CMTM4, CNDP2, CNN2, CNOT7, CNOT8, CNTNAP3, COBLL1, COL1A2, COL20A1, COL4A5, COL4A6, COL6A1, COLGALT2, COMMD6, COMT, COPA, COPB1, COPB2, COPE, COPG1, COX6B2, CPLANE1, CPT1A, CPXM1, CRACD, CREB3L2, CREB5, CREBL2, CRIM1, CRIP2, CRISPLD2, CRK, CRLS1, CRTC1, CRYBG1, CRYZL1, CSDE1, CSF1R, CSGALNACT2, CSNK1G3, CSNK2A1, CSPG5, CSRP1, CSRP2, CST1, CSTB, CSTF2, CSTPP1, CTC1, CTSC, CTSH, CUEDC1, CXCL1, CXCL6, CXCL8, CYBC1, CYP26A1, CYP27A1, CYP2U1, CYP51A1, CYTH3, D2HGDH, DAD1, DAP, DBP, DBR1, DCAF5, DCAF6, DCAKD, DCLRE1A, DCP1A, DCTN5, DCUN1D1, DDAH1, DDIT4, DDO, DDOST, DDX1, DDX27, DDX31, DDX49, DDX52, DDX59, DDX60, DENND1A, DENND6B, DENR, DEPP1, DERL1, DGCR6, DGCR6L, DGKE, DHCR7, DHH, DHX40, DHX8, DIP2A, DIP2B, DIS3L, DIXDC1, DLG3, DLG4, DLK2, DMC1, DMD, DNAH11, DNAH5, DNAH7, DNAJA1, DNAJA2, DNAJB11, DNAJB6, DNAJB9, DNAJC10, DNAJC11, DNAJC15, DNAJC3, DNAJC7, DNAL1, DNMBP, DOC2A, DOCK5, DOCK6, DPY19L2, DPYSL4, DRC10, DRG2, DROSHA, DST, DTL, DYNC1I2, DYNC2I2, E2F2, E4F1, EBNA1BP2, EBP, ECH1, ECHDC1, EDEM1, EDNRA, EEF1A2, EFHD1, EFL1, EFNA2, EFNA4, EFNA5, EFR3B, EGLN2, EGR2, EHD2, EIF2B4, EIF3I, EIF4A2, EIF4E3, EIF5, ELAVL1, ELL2, ELMOD2, ELOVL2, EMC1, EMC4, EMILIN3, EML1, EMP3, EMSY, ENDOD1, ENO3, ENOSF1, ENOX1, ENOX2, ENPP4, ENPP6, ENTPD6, ENTPD7, EOGT, EPB41L2, EPB41L3, EPHA2, EPM2AIP1, ERAP1, ERAP2, ERI3, ERICH5, ERO1A, ERP29, ERV3-1, ESCO2, ESD, ESPL1, ESYT3, ETV4, EVA1C, EVC, EVI2B, EXD3, EZH1, F11R, F2R, FADS1, FADS2, FAF2, FAIM2, FAM111B, FAM117A, FAM120AOS, FAM135A, FAM163A, FAM167B, FAM177A1, FAM199X, FAN1, FAS, FASTKD3, FASTKD5, FBLN2, FBLN7, FBXL7, FBXO2, FBXO43, FBXO45, FBXO48, FCGRT, FDFT1, FDPS, FER1L5, FEZ1, FEZ2, FGD6, FGF1, FGF20, FGFBP3, FGFR3, FIGNL1, FKBP10, FKBP14, FKBP1C, FLAD1, FLI1, FLRT3, FMR1, FNDC3A, FOXN3, FOXO1, FOXO3, FOXO6, FPGS, FRMD5, FRYL, FTSJ1, FUNDC2, FUS, FXYD5, FYN, FYRD1, FZD7, GAB3, GAL3ST4, GALE, GALNT13, GALNT3, GALNT7, GALNT9, GANAB, GAPDH, GASK1B, GATA2, GATA3, GATAD1, GCN1, GCNT1, GDF15, GDPD1, GDPGP1, GFRA3, GGT5, GINS1, GKAP1, GLA, GLCCI1, GLI4, GLP2R, GMIP, GNAI3, GNE, GNG11, GNG12, GNL2, GNPDA1, GNPNAT1, GOLGA2, GOLGA3, GOLPH3, GOLT1B, GORASP1, GPAM, GPC1, GPC2, GPC6, GPD1L, GPN2, GPR17, GPR176, GPR78, GPRIN3, GPSM1, GPX1, GPX4, GPX8, GRAMD1B, GRAMD4, GRINA, GRK2, GSAP, GSTM2, GSTM4, GTF2IRD2, GTF3C4, GUSB, GXYLT2, GZF1, H1-10, H1-2, H3-3A, H3C8, HARS2, HAT1, HAUS4, HCFC1R1, HDAC5, HECW2, HELLS, HELZ2, HERC2, HERPUD1, HGSNAT, HHAT, HHIP, HHIPL2, HIP1, HIP1R, HM13, HMGCR, HMGCS1, HMGN1, HNRNPH2, HNRNPLL, HOOK3, HOXB6, HOXB9, HOXC8, HOXD10, HPS3, HRCT1, HS3ST3B1, HSD3B7, HSPH1, ID4, IDH2, IDI1, IER2, IFI35, IFITM2, IFNE, IFT81, IGDCC4, IGF2BP2, IGF2R, IGFBP5, IGFBP6, IGFBP7, IGSF9, IL15, IL1B, IL1R1, IL4I1, ILF2, ILF3, IMPA2, INF2, INPP1, INPP5E, IP6K3, IRAK1BP1, IREB2, ISG20, ISOC2, ITCH, ITGA1, ITGA10, ITGA7, ITM2C, ITPA, ITPR1, JAK1, JAM3, JCAD, JKAMP, JMJD7-PLA2G4B, JPH1, JRK, KATNAL1, KBTBD2, KCNAB3, KCNB1, KCNG2, KCNH1, KCNJ14, KCNK2, KCTD12, KDM4B, KDM5C, KHK, KIAA0319, KIAA0513, KIAA1210, KIAA1549, KIAA1549L, KIAA1614, KIAA2013, KIF2A, KIF3B, KIF5B, KIFC2, KLC2, KLF12, KLHDC3, KLHL22, KLHL27, KLHL4, KLLN, KLRG2, KRAS, KRT17, KRT34, L3MBTL3, LAMB1, LAMC2, LAMP3, LAPTM5, LEPROTL1, LETMD1, LGALS1, LGALS3, LGALS3BP, LHB, LIG1, LIMCH1, LIMD1, LIMS2, LINGO1, LMAN1, LMF2, LMNTD2, LMO7, LMOD1, LPCAT1, LPL, LRIF1, LRIG1, LRP4, LRRC17, LRRC28, LRRC37B, LRRC41, LRRC8A, LSAMP, LSG1, LSM12, LSM14B, LSM3, LSM4, LTN1, LUC7L, LURAP1, LYPLA1, LYPLA2, LYST, M1AP, MACF1, MACO1, MACROH2A2, MAGED1, MAGI3, MAK16, MAL2, MAN2A2, MANEAL, MAP1B, MAP2K3, MAP3K20, MAP3K3, MAP3K5, MAP3K8, MAP4K4, MAPK12, MAPK13, MAPK8IP2, MAPK9, MAPKAPK3, MARS2, MAT2B, MAVS, MAX, MBD4, MBNL1, MBOAT1, MBOAT7, MCC, MCM5, MDK, MED12, MED13L, MED15, MEF2D, MELTF, MEPCE, METAP1, METRN, METTL13, METTL25B, MGAT5, MICAL1, MICAL3, MIEF1, MIEF2, MIER3, MIMS1, MINK1, MLC1, MLEC, MLLT11, MLPH, MLXIPL, MMP11, MMP13, MMP19, MMS19, MNX1, MOB1A, MOB1B, MOCOS, MORC4, MORF4L1, MORF4L2, MOV10, MOXD1, MPG, MPP1, MPP4, MPP7, MPV17L, MRPL13, MRPL21, MRPL32, MRPL44, MRPS12, MRPS22, MRPS30, MSL3, MSMO1, MSN, MT-CYB, MTCL1, MTCL2, MTMR1, MTMR6, MTOR, MTPN, MXD4, MXRA8, MYCT1, MYD88, MYDGF, MYL3, MYLIP, MYLK, MYO15A, MYO1A, MYO1C, MYO1D, MYO7A, MYO7B, MYO9B, N4BP2L1, N4BP3, NAT14, NBPF1, NBPF20, NCF4, NCOA2, NCOA4, NCR3LG1, NDRG2, NDRG4, NDUFAB1, NDUFB1, NDUFB4, NDUFB9, NDUFS5, NEIL1, NEK3, NEK8, NEK9, NELFCD, NEMP1, NES, NEURL1B, NF2, NFATC2IP, NFE2, NFE2L1, NFKB2, NFKBIA, NFKBIE, NGFR, NID1, NINJ1, NIPAL1, NKAPD1, NKD2, NMD3, NME2, NMT2, NNT, NOD1, NOL11, NONO, NOSIP, NOSTRIN, NOTCH3, NOTUM, NOVA1, NOVA2, NPAS3, NPEPPS, NPIPB5, NPTX1, NR2F1, NRAS, NRBP1, NRBP2, NRIP1, NRP1, NSDHL, NTM, NTN3, NUDT11, NUMA1, NUP160, NUP35, NUP93, NUPR1, NUTF2, NXNL2, OGFRL1, OMA1, OPA1, OPHN1, OPN1SW, OPTN, ORAI3, ORC1, OSBPL10, OSBPL8, OSMR, OSTC, OSTM1, OTUD1, OXTR, P2RX7, P3H1, P4HA1, P4HA2, P4HB, PABPC1L, PACC1, PACRGL, PACS2, PACSIN1, PADI2, PADI3, PAFAH1B1, PAFAH1B2, PAN2, PAPSS2, PAQR3, PARP12, PARP9, PAX8, PAXBP1, PCDH10, PCDH19, PCDH7, PCDH9, PCDHB12, PCDHB5, PCDHGC3, PCED1A, PCGF2, PCGF5, PCLAF, PCSK1N, PCSK4, PDCD6, PDE9A, PDGFC, PDGFRA, PDGFRL, PDIA3, PDIA4, PDIA5, PDIA6, PDLIM1, PDLIM5, PDP1, PDZD4, PDZD7, PDZD8, PFDN4, PFKFB4, PGAM1, PGAP6, PGD, PGK1, PHACTR2, PHACTR4, PHB1, PHB2, PHEX, PHF19, PHGDH, PHKB, PHLPP1, PI15, PI16, PI4K2B, PIGV, PIGX, PIK3AP1, PIM3, PKD2, PKIA, PLA2R1, PLAAT4, PLAU, PLCB4, PLCL2, PLCXD3, PLD3, PLEKHA2, PLEKHA3, PLEKHA8, PLEKHB2, PLEKHG2, PLEKHG3, PLEKHG4, PLEKHH3, PLK1, PLLP, PLOD1, PLOD3, PLPBP, PLPP5, PLPPR2, PLRG1, PLSCR4, PLTP, PMP22, PNKP, PNN, PNPLA3, POFUT1, POGLUT3, POLQ, POLR1B, POLR1C, POLR2K, POM121, POMT1, PPAN, PPARA, PPARGC1A, PPIB, PPIL1, PPIP5K1, PPOX, PPP1R13B, PPP1R18, PPP1R3E, PPP2R1B, PPP2R5E, PPP6R1, PPP6R3, PPTC7, PRCC, PRDM1, PRDM11, PREB, PRELID3B, PREP, PRIM1, PRKAG2, PRKAR1B, PRKCE, PRKCG, PRKD3, PRMT3, PROSER1, PROX2, PRPF40A, PRPSAP1, PRR11, PRR5, PRRT2, PRSS12, PSAT1, PSMA4, PSMA5, PSMB1, PSMB3, PSMB7, PSMC4, PSMC5, PSMC6, PSMD11, PSMD12, PSMD14, PSMD7, PSME2, PSMF1, PSRC1, PTGES3, PTGIR, PTGR1, PTK7, PTOV1, PTP4A3, PTPN13, PTPN14, PTPRB, PTPRN, PTX3, PUDP, PUM1, PXDN, PYCR1, QSER1, QTRT2, RAB10, RAB11A, RAB11B, RAB11FIP3, RAB15, RAB1B, RAB30, RAB40B, RAB42, RAB6A, RAB8B, RABEPK, RABL2B, RAC2, RALGAPB, RAMP1, RANBP2, RAP1A, RAP1B, RAP2B, RAPGEF2, RARRES1, RARS1, RASGRP3, RASIP1, RASSF8, RASSF9, RAVER2, RBBP7, RBL1, RBL2, RBM12, RBM20, RBM24, RBM3, RBM39, RBM45, RBM8A, RBMS3, RC3H2, RCN2, RCN3, RECQL, REEP4, REST, REV3L, RFLNA, RFTN1, RFX5, RFXANK, RGCC, RGS10, RGS4, RHOBTB2, RIMS4, RIN3, RIPK4, RLN2, RND3, RNF111, RNF126, RNF13, RNF141, RNF145, RNF207, RNF24, RO60, ROBO1, ROBO3, ROBO4, RPA2, RPAP3, RPF1, RPF2, RPL10A, RPL26L1, RPL27A, RPL4, RPL5, RPL6, RPL7A, RPL7L1, RPL8, RPL9, RPN1, RPN2, RPS24, RPS27A, RPS6KC1, RPS7, RPS8, RRM2, RRP15, RSL24D1, RSPRY1, RSRP1, RTKN, RTKN2, RTN4R, RWDD4, RXRA, S100A10, S100A6, SACK1A, SACM1L, SAMD3, SAMD4A, SAMD4B, SAR1A, SARAF, SBDS, SBK1, SC5D, SCARA3, SCARB2, SCCPDH, SCD, SCD5, SCG2, SCMH1, SCML2, SCN1B, SCN5A, SCNM1, SCRN1, SCYL1, SDC3, SDF2L1, SDK1, SEC13, SEC16A, SEC23A, SEC23IP, SEC24D, SEC31A, SEC61B, SEC62, SEC63, SEL1L, SEL1L3, SELENOF, SELENOI, SEMA6B, SENP5, SEPSECS, SERINC1, SERINC2, SERINC3, SERPINA3, SERPINA5, SERPINF1, SERPINH1, SETD7, SF3A3, SF3B1, SFI1, SFR1, SFRP1, SFXN3, SGCG, SGK2, SGSH, SGTA, SH2B3, SH2D5, SH3BP5, SH3BP5L, SH3RF1, SHC1, SHISA3, SHISA8, SHROOM2, SIAH3, SIGLEC15, SIPA1L2, SIX5, SLC12A9, SLC16A13, SLC16A4, SLC19A2, SLC1A1, SLC1A3, SLC20A1, SLC22A1, SLC22A23, SLC22A5, SLC25A20, SLC25A24, SLC25A34, SLC25A45, SLC25A46, SLC29A4, SLC2A13, SLC2A3, SLC2A4RG, SLC30A7, SLC35A2, SLC35B1, SLC35B3, SLC35C1, SLC35E1, SLC35H1, SLC38A1, SLC38A10, SLC38A9, SLC44A3, SLC46A3, SLC47A1, SLC50A1, SLC5A2, SLC67A2, SLC9A5, SLC9A6, SLITRK6, SLMAP, SMAD3, SMAD5, SMAD6, SMARCA4, SMARCA5, SMARCAD1, SMARCB1, SMARCD3, SMG6, SMIM13, SMIM15, SMIM30, SMIM43, SMOX, SMPDL3B, SMS, SNAPC4, SNCA, SNCB, SNED1, SNRK, SNRPB, SNRPB2, SNTB2, SNX10, SOCS4, SOCS6, SORBS2, SORL1, SOWAHA, SOX13, SOX9, SP110, SP5, SP6, SPAG1, SPAG9, SPATS2, SPC24, SPG21, SPIDR, SPN, SPOP, SPRED1, SPRY2, SPTLC1, SPTLC2, SPTY2D1, SQSTM1, SRD5A3, SREBF1, SREK1IP1, SRGAP1, SRP72, SRP9, SRPRA, SRPX, SRRT, SRSF3, SSBP3, SSR1, SSR2, STAG2, STAM2, STARD13, STARD3, STARD4, STARD5, STAT5B, STAU1, STC2, STIM2, STIMATE-MUSTN1, STIP1, STK24, STK38L, STOX1, STRA6, STRADA, STRAP, STRIP2, STX17, STX1A, STX1B, STXBP4, STYK1, SUB1, SUSD6, SUZ12, SYMPK, SYNC, SYNE2, SYT1, SYT11, SYTL1, SYTL4, SZRD1, TAB1, TAF1A, TAF2, TANC1, TAOK1, TAP1, TAPBP, TBC1D12, TBC1D17, TBC1D2B, TBC1D3G, TBCD, TBL1X, TBL3, TBPL1, TCAF1, TCEAL3, TCF7L1, TCP1, TCTA, TDRD7, TENM2, TENM3, TEPSIN, TES, TFAP2C, TFB2M, TFDP1, TFEB, TGFA, TGOLN2, THADA, THRB, THTPA, TIAM2, TIGD3, TIMM10, TIMM17A, TIMM50, TINAGL1, TIPARP, TJAP1, TJP3, TLCD2, TLE5, TLR6, TM9SF2, TMED10, TMED2, TMED3, TMED7, TMED9, TMEM120A, TMEM127, TMEM129, TMEM131, TMEM132A, TMEM145, TMEM147, TMEM14C, TMEM156, TMEM158, TMEM167A, TMEM170A, TMEM170B, TMEM171, TMEM181, TMEM183A, TMEM185B, TMEM200B, TMEM208, TMEM214, TMEM237, TMEM248, TMEM33, TMEM39A, TMEM39B, TMEM41B, TMEM59, TMEM59L, TMEM63A, TMEM67, TMEM68, TMEM87A, TMEM8B, TMEM97, TMEM98, TMOD1, TMX1, TMX2, TMX3, TNFRSF10D, TNFRSF11A, TNFRSF9, TNFSF10, TNIK, TNK1, TNK2, TNNT2, TNRC18, TNS2, TNS4, TOB1, TOM1L1, TOMM40, TOMM5, TOMM70, TONSL, TOP1, TOR1A, TOX, TP53, TP53I3, TP73, TPM2, TPM3, TPRKB, TPST1, TPST2, TRAF3IP2, TRAF6, TRAFD1, TRAK1, TRAM2, TRAPPC2, TREH, TRHDE, TRIAP1, TRIB3, TRIM17, TRIM25, TRIM26, TRIM27, TRIM3, TRIM35, TRIM36, TRIM38, TRIM56, TRIM66, TRIM9, TRIP6, TRMT10C, TRPV2, TSC22D3, TSLIG2, TSN, TSPAN1, TSPAN6, TSPAN9, TTC28, TTC3, TTC33, TTYH1, TUBA1A, TUBG2, TUFM, TUT7, TVP23B, TWF1, TWIST1, TXNDC16, TXNDC17, TXNRD3, TYSND1, U2SURP, UBA1, UBC, UBE2E3, UBE2H, UBE2J1, UBE2N, UBE2V2, UBE2W, UBFD1, UBQLN1, UBXN2A, UFM1, UGGT1, UHMK1, UHRF2, ULK2, UNC13A, UPF3A, UPRT, UQCRC1, URB2, URGCP, USB1, USP13, USP36, USP46, USP7, USP9X, UTP14A, UTP15, VAMP1, VANGL2, VAPB, VASH2, VASN, VASP, VAT1L, VCAM1, VCL, VCP, VEGFC, VGF, VGLL3, VIT, VPS13C, VPS29, VPS35, VPS36, VPS37B, VSIG10, VSTM1, VTN, VWA7, WARS1, WAS, WASF1, WASF3, WASHC4, WASHC5, WDR36, WDR59, WDR76, WDR86, WDTC1, WHAMM, WIZ, WSB1, XIAP, XPR1, XRCC5, YAF2, YARS1, YBX1, YIPF3, YME1L1, YTHDC2, YTHDF2, YTHDF3, YWHAB, YWHAQ, ZBED1, ZBED11, ZBED3, ZBED6, ZBTB10, ZBTB20, ZBTB25, ZBTB33, ZBTB40, ZC3H12C, ZC3H7B, ZC3HAV1, ZCCHC18, ZCCHC2, ZCCHC3, ZDBF2, ZDHHC2, ZDHHC20, ZDHHC22, ZDHHC23, ZFHX2, ZFHX3, ZFP36L2, ZFPM2, ZFR, ZFYVE27, ZHX2, ZIC4, ZMPSTE24, ZMYM5, ZNF106, ZNF117, ZNF124, ZNF148, ZNF221, ZNF260, ZNF286A, ZNF3, ZNF334, ZNF35, ZNF362, ZNF365, ZNF367, ZNF395, ZNF41, ZNF441, ZNF445, ZNF468, ZNF483, ZNF488, ZNF502, ZNF512B, ZNF514, ZNF589, ZNF619, ZNF622, ZNF639, ZNF641, ZNF696, ZNF711, ZNF717, ZNF764, ZNF778, ZNF783, ZNF784, ZNF83, ZNF839, ZNRD2, ZNRF3, ZPR1, ZSCAN2, ZSCAN5A, ZSCAN9, ZXDB
Column: 12964_2023_1463_MOESM2_ESM.xlsx-Activin_A_6h_24h_Venn_digram-Activin_A_24h_DESeq

Paper: PMC10807102 (part 1 of 2)
